Source: Rummagene, which extracts columns of genes from supplementary tables. Genes are given as human symbols even where the study used another organism, and not in the table's order.

Genes (21): VCX BOLL TSPYL2 VCX2 RBMX CDYL2 TSPYL6 RBMXL1 XKRX HSFX2 RBMXL3 CDYL TSPYL4 HSFX1 VCX3B DAZL TSPYL1 TSPYL5 RBMXL2 VCX3A RBMX2
Column: pgen.1008369.s011.xlsx-Sheet1-Unnamed_1
Caption: is not expressed in testis and we omitted this gene family from our analysis (**S11 Table**)  Ampliconic gene homologs and their expression patterns.The homologs of ampliconic genes were obtained from a recent review. The expression pattern is obtained from the human protein atlas (HPA). Tissue-enriched: expression in one tissue is at least five-fold higher than that in all other tissues/cell lines. Tissue-enhanced (five-fold higher average transcripts per million (TPM) in one or more tissues/cell lines compared to the mean TPM of all tissues/cell lines). Ubiquitous (≥ 1 TPM in all tissues/cell lines). Mixed (detected in at least one tissue/cell line and in none of the above categories).(XLSX)  Click here for additional data file

Paper: PMC6772104
